Paper: PMC10152235
Gene lists read by software from the paper's tables and supplementary files (Rummagene). Names were converted to human gene symbols, whatever the organism studied; row order is not kept.

Column: can-22-2589_table_s1_suppst1.xlsx-DEGs_fiLUSC-Table_S1_Differentially_expressed_genes_in_TCGA_LUSC_patients_with_high_versus_low_S__intra_immune
Caption: Differentially expressed genes in TCGA LUSC and LUAD patients with high versus low S_intra/immune  Click here for additional data file
Genes (238): CYP2A6, FCMR, ABCA8, MAEL, CHRDL2, VWA3A, SELE, DMBT1, TFAP2B, FCRL3, BLK, ZMYND10, CCL19, TF, RETN, MSMB, WDR38, NTSR1, PTGDS, VWA3B, SCGB1A1, SYT13, GSTM5, ANXA13, GPD1, PAH, UPK1A, PCDH9, CFAP52, HTR1D, PLA2G2A, FCRLA, PLA2G1B, DNAI2, AHSG, MSLN, DEFB4A, ALB, VTN, CLDN18, HGD, GKN2, RET, FDCSP, NUGGC, FXYD2, BPIFB2, ABI3BP, RXFP1, ADGRB1, AGAP2, SLC34A2, CFAP65, PLA2G4E, PRAP1, FOXA3, SCG2, KRT79, CFAP276, MYH7B, TCL1A, FAM216B, CYP27B1, SHISA3, TUBA4B, APOA1, CETP, PEBP4, KRT31, LHX9, DDC, DNAH12, DLL3, SPMIP6, ZPLD1, HEPACAM2, DNAH9, CIMIP2B, APOA2, DIRAS3, SPINK1, PGC, CNTN6, PI16, RSPH4A, CCL14, ADH1C, F11, MS4A1, PRH2, NDNF, SFTPC, FAM178B, KCNA3, PCSK1, PAX5, KLK12, CYP1A1, LVRN, VEGFD, RPRM, HOXB9, PARP15, DNAI1, DNAAF1, ACKR1, LRRN3, GAS2, SNTN, DRD2, NR0B2, CR2, BPIFB1, CXCR5, VGF, TFPI2, CA4, FCN3, DHRS2, TAGLN3, IGF1, ADH1B, CDHR4, HSD17B13, PLA2G4D, VNN1, VPREB3, AGER, CALB2, ABCC2, FOSB, GP2, SLC6A17, SCG3, TMEM190, TRPA1, FGG, TEKT1, TKTL1, FAM81B, HS6ST3, ASCL1, ALPP, MT1A, CALCA, HOXB8, PCK1, KRT81, C7, CTNND2, SCGN, FCER2, FGL1, HMGCS2, GGTLC1, IL33R, HHIP, AMBP, SEZ6L, SLC6A4, HES6, ADAMTS5, MUC6, DAZ1, GFRA3, MAGEC1, PRR4, ROPN1L, GJB1, USH1C, ASPRV1, FGB, TCF21, STMN2, CHGA, NPY, SLC6A3, NNAT, CXCL2, KRT40, CGA, DEFA5, SLC1A7, RSPO2, ATP4B, LTF, HSD3B1, GUCA1A, SLC26A4, TESC, ADRA1D, CAPSL, OTP, MCEMP1, PEG3, SCN3B, DLX2, CD300LG, BPIFA1, CD79B, DKK4, PIP, HPD, MUC5B, CIBAR2, TDRD12, TAC1, CTCFL, TMEM100, CNTN2, ADAMTS8, KRT86, SCGB3A1, CD19, PDIA2, INSM1, MYOC, CFAP43, C8B, PCP4, UPK2, MMP13, PRG4, KRT1, SCN3A, GPA33, VIL1, ANKRD1, RELN, GABBR2, FAM107A, RASGRP2, PRB3, CD22, TAC3, CYP2B6, AKR7A3, CAPN6
